Paper: PMC7044203
Gene lists read by software from the paper's tables and supplementary files (Rummagene). Names were converted to human gene symbols, whatever the organism studied; row order is not kept.

Column: 41598_2020_59827_MOESM2_ESM.xlsx-Table_S1-Unnamed_1
Caption: Supplementary tables
Genes (6): CD8A IL7R CD19 FCGR3A IL3RA CD14

Column: 41598_2020_59827_MOESM2_ESM.xlsx-Table_S1-Unnamed_2
Caption: Supplementary tables
Genes (8): NCAM1 GZMB LYZ IL7R MS4A7 MS4A1 CD3D CLEC4C

Column: 41598_2020_59827_MOESM2_ESM.xlsx-Table_S1-Unnamed_3
Caption: Supplementary tables
Genes (5): KLRB1 CD79A CD3D NRP1 CD4

Column: 41598_2020_59827_MOESM2_ESM.xlsx-Table_S1-Unnamed_4
Caption: Supplementary tables
Genes (5): CD79B FCER1A CD8B CTLA4 KLRC1

Column: 41598_2020_59827_MOESM2_ESM.xlsx-Table_S4-Table_S4_A_summary_of_the_number_of_differentially_expressed_genes_between_post-_and_pre-THC_samples_in_each_cell_type
Caption: Supplementary tables
Genes (261): JUNB HSPE1 HLA-DQB2 ESYT1 LSM12 EEF2 RSRC2 TBCCD1 RFX2 CMC1 GIMAP1 ZFP36L2 DDX6 CD24 OGA MTG1 ZFP36 LDLRAP1 RPS27 UBC NDUFA3 LRRFIP1 TNFSF10 DDIT3 FCRL3 CD83 S100A11 HLA-A JMJD1C FCMR SMCHD1 LAPTM5 ATP6V0D1 CCT8 CD44 NKG7 CALM2 SCAF4 SOCS1 P2RY10 CD7 JUND EIF4A2 FTH1 THYN1 RPS21 KLF6 NDUFB2 RPL17 RPL10 PRELID1 LIMD2 FCRL6 C10orf88 PMAIP1 TRAT1 HLA-DQA1 CHST2 IVNS1ABP LTAP1 CD55 PRRC2C FUNDC1 STK17B NFKBIA LEPROTL1 HHEX LY6E COA1 UXS1 CORO1A SLC12A7 SAMD9L EIF1 CHST12 FGR SIGIRR MYBL1 KIAA0040 MYC PCNA S100A9 MYL12A BTG1 DUSP1 IRF1 RGCC LDHA S1PR4 SELENOF RPL41 IL32 VPREB3 THBS1 RAB11FIP1 TSC22D3 SIRT7 CD53 CCND3 PSAP FCGR3A IRS2 RHOC RFNG IMP3 FOSB GIMAP4 ODC1 BCL2 CEBPD H3-3B NDUFV2 TAGAP PTAFR FOS PDCD6 KLF2 HLA-DQA2 FNIP1 C16orf54 CLEC2D STK17A UCP2 MRPL22 STX7 ARV1 LYSMD2 CTSW EMG1 CCL4 CNOT6L SDCCAG8 PTMA HIF1A MCL1 NAMPT RPL35A IER2 PSMB8 ZBTB16 METTL5 LYPD2 LYZ DDIT4 RNPEPL1 CTDSP1 ZNF394 ENO1 SRSF3 SRSF5 ALDH9A1 H3-3A SPON2 PDZD8 GNG2 TMEM176A SH2D1A GLRX CXCR4 TXNIP GNLY FRAT2 SELPLG LGALS1 SELENOT ID3 PRDM1 TINF2 BTG2 QRSL1 TMSB10 SRGN BPGM NBEAL1 TMSB4X PIK3IP1 ZNF672 ZNF706 ARL6IP5 TRA2B S100A12 FBLN5 DNAJB1 RPL36A PKM RBM7 ANXA1 MRPL13 S100A8 RPS29 HOPX GORASP2 RBX1 CRIP1 PYCR2 MYADM GTF2H5 TRMT112 PDHB HCST ARHGEF40 PDE7A PPP1R15A SETD7 PLAAT4 VMO1 RARA SBDS HSP90AB1 DDX5 CYCS EGR1 PTPN6 MGAT4A MARCHF1 PEX2 VIM AHR RNASEK RPS2 LILRB3 GZMB RPS27L JUN TNFAIP3 MYL12B ACTR3 PDK4 FPR1 EREG LTB RCSD1 IFI16 B2M PIM3 CREM FGFBP2 ABHD17A SELENOK RPL15 ARPC2 FCN1 SAMSN1 ID2 IL7R LRRN3 CD180 LEF1 MALSU1 DDX17 MMADHC GIMAP7 KLF4 SRSF7 CCDC50 ACTB CCR7 CEBPB CDC42EP3 LPAR6 ATP6V0E1

Column: 41598_2020_59827_MOESM2_ESM.xlsx-Table_S4-Unnamed_1
Caption: Supplementary tables
Genes (266): PIK3IP1 CD180 DDIT3 TXNIP CD44 FCRL3 ABHD17A TMEM176A TMSB10 IMP3 MRPL22 HLA-DQA1 LGALS1 RPL35A IL7R S100A12 FTH1 STK17A JUN LSM12 CCR7 SELENOK PDZD8 GZMB S1PR4 ARHGEF40 PDK4 PPP1R15A THYN1 EMG1 ATP6V0D1 LRRN3 SIGIRR JUNB SDCCAG8 NBEAL1 JUND RNPEPL1 CALM2 DNAJB1 B2M LEF1 CCL4 IFI16 LDLRAP1 SRSF3 ZNF706 TRAT1 LAPTM5 IER2 MYC TINF2 KLF6 PSAP CYCS STK17B SLC12A7 BPGM CEBPD MYADM LEPROTL1 FCN1 RGCC TMSB4X S100A8 RPL41 PTMA OGA FCGR3A RFNG ODC1 DDX6 PLAAT4 IRS2 RNASEK HCST CCT8 CD55 FCRL6 CD24 ZFP36L2 PEX2 RARA BTG2 NFKBIA ZFP36 VIM MT-CO2 PRRC2C NCOR2 DDIT4 BTG1 MMADHC LYPD2 QRSL1 RSRC2 SOCS1 TRA2B RPS21 KLF2 JMJD1C EREG NDUFB2 SCAF4 CNOT6L CCND3 RPS29 TNFAIP3 FGR CXCR4 FCMR CMC1 PTAFR EIF1 HOPX MYL12B VMO1 ID2 CD83 MALSU1 TNFSF10 CTSW TBCCD1 DDX5 GIMAP7 TAGAP ENO1 GNLY THBS1 FNIP1 IVNS1ABP RPL15 LYZ SPON2 MCL1 PDHB GNG2 HLA-DQA2 EIF4A2 FOSB PMAIP1 ACTB MRPL13 MYL12A ESYT1 LTAP1 CD53 MT-ND2 CD7 SH2D1A SRGN MTG1 PIM3 PRELID1 PSMB8 RAB11FIP1 VPREB3 RPS2 CLEC2D CRIP1 ALDH9A1 IRF1 RPL36A ZNF394 RPL17 HIF1A SELPLG MT-ND3 PDCD6 CREM MYBL1 CEBPB GORASP2 RPS27 AHR RHOC KLF4 FPR1 ARV1 EEF2 LY6E TSC22D3 SAMSN1 SELENOT SBDS GIMAP4 METTL5 FGFBP2 H3-3A ANXA1 ACTR3 UXS1 CDC42EP3 NAMPT RBX1 SETD7 MT-ND5 KIAA0040 HHEX RPS27L GTF2H5 ID3 CORO1A ARL6IP5 S100A11 STX7 EGR1 SRSF7 MT-CO3 RBM7 LPAR6 SIRT7 LYSMD2 HSPE1 GIMAP1 BCL2 COA1 SAMD9L ZNF672 PKM GLRX RFX2 CTDSP1 HLA-DQB2 S100A9 HSP90AB1 LRRFIP1 IL32 C10orf88 LTB PDE7A H3-3B FRAT2 NDUFV2 C16orf54 ARPC2 FBLN5 PYCR2 P2RY10 FOS MGAT4A SRSF5 UBC SELENOF RCSD1 LDHA PCNA DUSP1 RPL10 HLA-A TRMT112 UCP2 LIMD2 CHST2 NKG7 SMCHD1 CHST12 PRDM1 LILRB3 ZBTB16 NDUFA3 CCDC50 ATP6V0E1 DDX17 PTPN6 FUNDC1

Column: 41598_2020_59827_MOESM2_ESM.xlsx-Table_S5-Table_S5_Differentially_expressed_genes_affacted_by_THC_in_CD4_T-cells
Caption: Supplementary tables
Genes (106): LDHA S100A12 CCR7 LYZ LDLRAP1 PRRC2C CCL4 LEPROTL1 CMC1 RBM7 KLF6 MYC RCSD1 RNPEPL1 DNAJB1 TMSB10 RPS2 S100A9 ZNF672 ID3 ENO1 BTG2 MYL12A RPL41 UCP2 EEF2 RNASEK TMSB4X PKM PRDM1 JUN ZFP36L2 TBCCD1 PCNA S1PR4 LGALS1 FTH1 LIMD2 ESYT1 SELPLG SBDS HOPX UBC EIF1 SETD7 LTB RPS21 PMAIP1 METTL5 GORASP2 CLEC2D H3-3A TXNIP RPL15 RPL35A DDX6 ZBTB16 LYPD2 TAGAP GIMAP7 ZNF394 COA1 KLF2 GNLY MYBL1 RHOC TRMT112 CYCS SELENOK ARL6IP5 IL7R RPL10 PLAAT4 RPL36A C10orf88 MGAT4A TNFAIP3 MTG1 FRAT2 GZMB PDE7A H3-3B NFKBIA GIMAP4 P2RY10 FCN1 NKG7 RGCC S100A8 SRSF5 TRAT1 RSRC2 DDIT4 PIK3IP1 FUNDC1 LSM12 VMO1 FGFBP2 UXS1 IVNS1ABP DDX17 BTG1 ID2 S100A11 JUND LPAR6

Column: 41598_2020_59827_MOESM2_ESM.xlsx-Table_S5-Unnamed_1
Caption: Supplementary tables
Genes (110): CLEC2D MYL12A GORASP2 METTL5 FUNDC1 RBM7 NCOR2 TXNIP S100A11 RPS21 RPL10 COA1 CYCS RPS2 EIF1 IVNS1ABP RNPEPL1 PDE7A IL7R LEPROTL1 CMC1 UBC SETD7 LDLRAP1 LDHA UCP2 RPL41 ZNF394 H3-3B TRAT1 DDIT4 CCL4 ENO1 SRSF5 FRAT2 GIMAP4 SELPLG FCN1 ID2 ESYT1 H3-3A TRMT112 TMSB10 DNAJB1 RPL36A MTG1 LSM12 KLF2 RCSD1 PRDM1 MYBL1 RGCC LYZ PIK3IP1 GIMAP7 DDX17 ID3 MT-CO2 MGAT4A RNASEK TMSB4X GNLY DDX6 HOPX LIMD2 NFKBIA RPL15 MYC LPAR6 MT-ND5 ZNF672 RPL35A VMO1 TAGAP P2RY10 SBDS LTB MT-CO3 KLF6 SELENOK S100A9 TBCCD1 PMAIP1 S100A12 LGALS1 BTG2 UXS1 CCR7 BTG1 C10orf88 RSRC2 S1PR4 ARL6IP5 ZBTB16 LYPD2 TNFAIP3 RHOC PLAAT4 PRRC2C FTH1 FGFBP2 PCNA ZFP36L2 JUND PKM NKG7 S100A8 EEF2 GZMB JUN

Column: 41598_2020_59827_MOESM2_ESM.xlsx-Table_S6-Table_S6_Differentially_expressed_genes_affacted_by_THC_in_IL7RCD4_T-cells
Caption: Supplementary tables
Genes (37): SRSF5 JUN ID2 RPL17 LEF1 GNLY LRRN3 PSMB8 RPL41 TXNIP CCR7 PYCR2 NKG7 SELENOF UCP2 S100A8 BTG1 S100A9 SDCCAG8 RPS21 ATP6V0D1 TMSB10 LIMD2 MYC GIMAP1 TNFAIP3 LDLRAP1 MGAT4A GIMAP4 DDX5 H3-3A FBLN5 DDIT4 EIF1 TMSB4X GLRX FCMR

Column: 41598_2020_59827_MOESM2_ESM.xlsx-Table_S6-Unnamed_1
Caption: Supplementary tables
Genes (38): EIF1 NKG7 FBLN5 SELENOF S100A9 S100A8 DDIT4 PSMB8 GIMAP1 SRSF5 MYC MT-ND5 DDX5 BTG1 GLRX LRRN3 ATP6V0D1 MGAT4A UCP2 GIMAP4 CCR7 TNFAIP3 TMSB10 H3-3A RPS21 RPL17 JUN LIMD2 FCMR GNLY TXNIP PYCR2 TMSB4X LDLRAP1 RPL41 SDCCAG8 LEF1 ID2

Column: 41598_2020_59827_MOESM2_ESM.xlsx-Table_S7-Table_S7_Differentially_expressed_genes_affacted_by_THC_in_CD8_T-cells
Caption: Supplementary tables
Genes (44): FCN1 RFNG HLA-A PRDM1 TSC22D3 IRF1 BTG1 GIMAP4 SH2D1A RPS29 RNASEK FOS FCMR PKM TMSB4X VIM PLAAT4 RNPEPL1 CORO1A LYZ S100A9 SOCS1 UCP2 RPL36A RPS27 RPL41 MYL12B LIMD2 CCL4 S100A8 GTF2H5 SRSF3 SRSF5 NBEAL1 ZFP36L2 ZFP36 THYN1 RPS21 IL32 KLF2 CXCR4 JUNB DDIT4 ID2

Column: 41598_2020_59827_MOESM2_ESM.xlsx-Table_S7-Unnamed_1
Caption: Supplementary tables
Genes (48): SRSF3 BTG1 MT-CO3 HLA-A PRDM1 MT-ND2 IL32 JUNB CCL4 CORO1A TSC22D3 RPS27 RPS29 S100A9 ID2 S100A8 RNASEK LYZ LIMD2 MYL12B FCMR TMSB4X GIMAP4 MT-CO2 SOCS1 DDIT4 RPL41 PLAAT4 IRF1 ZFP36 RFNG RPL36A VIM SRSF5 GTF2H5 UCP2 FOS FCN1 RPS21 NBEAL1 KLF2 ZFP36L2 THYN1 MT-ND5 PKM RNPEPL1 CXCR4 SH2D1A

Column: 41598_2020_59827_MOESM2_ESM.xlsx-Table_S8-Table_S8_Differentially_expressed_genes_affacted_by_THC_in_B_cells
Caption: Supplementary tables
Genes (92): MRPL22 JUNB NDUFB2 DDIT4 H3-3A CCND3 ZBTB16 CTDSP1 SAMD9L RPL35A PTPN6 TXNIP RPS27L PEX2 CCL4 FCRL3 TINF2 GNLY SCAF4 EMG1 CCDC50 OGA MMADHC FGFBP2 CALM2 FCGR3A PSMB8 BCL2 CD83 S1PR4 NKG7 S100A8 PDZD8 CD24 CHST12 ALDH9A1 TRA2B UCP2 DUSP1 LTAP1 DDIT3 PTMA SRSF5 FGR IMP3 PDHB STX7 ATP6V0E1 ODC1 HLA-A HLA-DQB2 KIAA0040 HLA-DQA2 HSPE1 NDUFV2 ACTR3 VPREB3 SELENOT TMSB4X FCMR SIRT7 FNIP1 ABHD17A MARCHF1 MALSU1 ZNF706 ANXA1 CRIP1 SMCHD1 LYSMD2 SPON2 TRMT112 GZMB CD180 NDUFA3 GTF2H5 MYL12A TMSB10 IFI16 QRSL1 LAPTM5 HLA-DQA1 RBX1 PDCD6 TNFSF10 STK17A EIF4A2 MRPL13 PRELID1 ZFP36L2 S100A9 ARV1

Column: 41598_2020_59827_MOESM2_ESM.xlsx-Table_S8-Unnamed_1
Caption: Supplementary tables
Genes (93): EIF4A2 FGR PSMB8 TMSB4X UCP2 ALDH9A1 TNFSF10 CHST12 GZMB SCAF4 CALM2 GTF2H5 ZFP36L2 SIRT7 ARV1 ANXA1 ZBTB16 RBX1 HLA-DQA2 STK17A PRELID1 DUSP1 ODC1 TMSB10 SELENOT IMP3 MARCHF1 FGFBP2 ZNF706 SMCHD1 DDIT3 MT-ND3 OGA HSPE1 HLA-DQB2 CD24 PDCD6 SAMD9L EMG1 IFI16 QRSL1 H3-3A SPON2 ACTR3 CD180 BCL2 PTPN6 KIAA0040 SRSF5 MRPL22 MYL12A FCGR3A MMADHC HLA-DQA1 LAPTM5 NDUFA3 PEX2 FNIP1 JUNB CRIP1 HLA-A NDUFB2 CCDC50 TINF2 LTAP1 STX7 S100A8 TRMT112 TRA2B TXNIP PTMA CTDSP1 DDIT4 LYSMD2 MALSU1 VPREB3 ABHD17A RPS27L ATP6V0E1 GNLY PDZD8 PDHB S100A9 CCND3 CD83 CCL4 MRPL13 NDUFV2 NKG7 RPL35A S1PR4 FCMR FCRL3

Column: 41598_2020_59827_MOESM2_ESM.xlsx-Table_S9-Table_S9_Differentially_expressed_genes_affacted_by_THC_in_natural_killer_cells
Caption: Supplementary tables
Genes (28): LIMD2 ID2 CNOT6L ZFP36 LY6E GZMB JUN HSP90AB1 CTSW CHST2 ZFP36L2 CCL4 FCRL6 PSAP JUNB CD53 KLF6 S100A9 S100A8 CD44 ARPC2 BTG1 BPGM CREM PPP1R15A PTMA CEBPB DDIT4

Column: 41598_2020_59827_MOESM2_ESM.xlsx-Table_S9-Unnamed_1
Caption: Supplementary tables
Genes (31): BTG1 CEBPB MT-ND5 CCL4 MT-ND2 DDIT4 PSAP GZMB S100A8 JUNB MT-CO3 CHST2 ID2 LIMD2 FCRL6 KLF6 ZFP36L2 PTMA ZFP36 CD44 LY6E ARPC2 HSP90AB1 CD53 CNOT6L CTSW CREM S100A9 JUN BPGM PPP1R15A

Column: 41598_2020_59827_MOESM2_ESM.xlsx-Table_S10-Table_S10_Differentially_expressed_genes_affacted_by_THC_in_CD14_monocytes
Caption: Supplementary tables
Genes (58): CD44 HCST CEBPD TMEM176A EREG LRRFIP1 S100A9 KLF4 IVNS1ABP JUNB LILRB3 HIF1A AHR ARHGEF40 CDC42EP3 NAMPT THBS1 CD7 JMJD1C GNG2 HHEX GNLY HLA-DQB2 SAMSN1 GZMB SRSF7 SIGIRR RFX2 MCL1 PDK4 ANXA1 PTAFR PIM3 RAB11FIP1 JUND RARA STK17B ACTB SLC12A7 CCL4 FOSB LYZ FPR1 TMSB4X B2M EGR1 SRGN IRS2 MYADM LDHA CD55 LGALS1 BTG1 CCT8 TSC22D3 C16orf54 IER2 NKG7

Column: 41598_2020_59827_MOESM2_ESM.xlsx-Table_S10-Unnamed_1
Caption: Supplementary tables
Genes (59): SLC12A7 NKG7 LRRFIP1 KLF4 FPR1 GNLY HCST STK17B THBS1 NAMPT SRSF7 CCT8 ACTB NCOR2 CDC42EP3 LGALS1 RFX2 IER2 JUNB CD44 SAMSN1 CD55 C16orf54 HHEX ARHGEF40 MYADM IRS2 LYZ BTG1 TSC22D3 EREG MCL1 LILRB3 HIF1A SRGN EGR1 CCL4 SIGIRR AHR TMEM176A B2M RAB11FIP1 JUND TMSB4X JMJD1C LDHA IVNS1ABP RARA ANXA1 FOSB PIM3 GNG2 CEBPD CD7 PDK4 S100A9 GZMB HLA-DQB2 PTAFR

Column: 41598_2020_59827_MOESM2_ESM.xlsx-Table_S13-Table_S13_log2_fold_change_of_top_20_genes_between_post-_and_pre-THC_infusion_in_each_CD4_T-cell_clusters
Caption: Supplementary tables
Genes (33): JUN RPL13A NKG7 RPL10 CHCHD7 PRDM1 LYZ SRSF5 RPL21 HSPA8 IL7R MYC DDIT4 GIMAP4 GZMB S100A9 GNLY RPL36A ZFP36L2 DNAJB1 SLC25A6 RPS21 H3-3B TSC22D3 RPS2 EEF2 S100A8 CCL4 CCR7 RPL41 EEF1A1 BTG1 TMSB4X

Column: 41598_2020_59827_MOESM2_ESM.xlsx-Table_S13-Unnamed_1
Caption: Supplementary tables
Genes (36): ZFP36L2 GZMB CCL4 RPL13A TSC22D3 MYC MT-ND5 PRDM1 EEF1A1 RPL21 H3-3B BTG1 DDIT4 CHCHD7 LYZ MT-CO2 GNLY DNAJB1 RPS2 JUN CCR7 GIMAP4 EEF2 RPL36A S100A9 S100A8 RPS21 RPL41 SLC25A6 RPL10 HSPA8 NKG7 TMSB4X IL7R MT-CO1 SRSF5

Column: 41598_2020_59827_MOESM2_ESM.xlsx-Table_S14-Table_S14_log2_fold_change_of_top_20_genes_between_post-_and_pre-THC_infusion_in_each_CD8_T-cell_clusters
Caption: Supplementary tables
Genes (35): RGS3 JUNB S100A9 RPL18A PRDM1 S100A8 YPEL3 GIMAP4 KLF2 TSC22D3 RPS20 CXCR4 INTS8 TUBA1B BTG1 IRF1 ZFP36L2 MICOS10 RPL36A SOCS1 MTIF3 RPS21 EIF3M RNPEPL1 LTB DDIT4 SC5D ID2 TMSB4X RPS27 RPL41 ATG2A TXNDC12 LYZ HLA-A

Column: 41598_2020_59827_MOESM2_ESM.xlsx-Table_S14-Unnamed_1
Caption: Supplementary tables
Genes (37): YPEL3 BTG1 RPL36A MICOS10 PRDM1 EIF3M RNPEPL1 S100A8 TXNDC12 ZFP36L2 LTB TSC22D3 RPL41 SC5D TUBA1B DDIT4 HLA-A RPS20 INTS8 RPL18A GIMAP4 MT-CO3 IRF1 S100A9 JUNB RPS21 CXCR4 TMSB4X MTIF3 ID2 SOCS1 MT-ND5 RGS3 RPS27 LYZ KLF2 ATG2A

Column: 41598_2020_59827_MOESM2_ESM.xlsx-Table_S15-Table_S15_log2_fold_change_of_top_20_genes_between_post-_and_pre-THC_infusion_in_each_B_cell_clusters; 41598_2020_59827_MOESM2_ESM.xlsx-Table_S15-Unnamed_1
Caption: Supplementary tables
Genes (32): GZMA CCND3 BIRC3 ZBTB16 JUNB VPREB3 RRP15 ACTR3 OGA TMSB10 CD180 STX7 H3-3A HLA-DQA1 SRSF5 ATP6V0E1 NKG7 HLA-DQB2 S1PR4 CD83 MRPL22 UCP2 PTPN6 MYL12A PTMA CCL4 DUSP1 GNLY PSMB8 MARCHF1 RPS10 FCMR

Column: 41598_2020_59827_MOESM2_ESM.xlsx-Table_S16-Table_S16_log2_fold_change_of_top_20_genes_between_post-_and_pre-THC_infusion_in_each_CD14_monocytes_clusters; 41598_2020_59827_MOESM2_ESM.xlsx-Table_S16-Unnamed_1
Caption: Supplementary tables
Genes (38): AHR GZMB B2M MCL1 CD55 THBS1 MYADM MS4A6A CD84 SRGN NKG7 EPB41L3 ZFP36 CDC42EP3 STN1 EGR1 RNASEK CD14 H2BC12 SAMSN1 PTAFR ATP5F1E GPX1 NAMPT FOSB MRPL12 JUNB C8orf82 GNLY CD44 TAF6L C16orf54 TAGAP KLF2 LYZ PTGES3 SRSF7 JUND

Column: 41598_2020_59827_MOESM2_ESM.xlsx-Table_S31-Unnamed_1
Caption: Supplementary tables
Genes (69): GSTP1 MRTFB SFI1 LCP2 NIPAL4 CC2D1A GTF2E1 RSPH4A UFSP1 ZNF85 RGS13 GPD2 CHMP1A CDKN2B RPTOR CAAP1 PRKAB1 MLXIPL TNFRSF1A POGLUT1 UBFD1 KIAA1671 FUT4 FMNL2 SLC38A5 ZNF222 POLE2 SLC30A1 MEFV UCK2 ASB3 KCNQ5 TNIK AGGF1 RDH11 TM2D2 MTRF1L CYB5R3 IFNL1 FBXW8 TMEM38B ATP13A2 FMO4 MRPL10 STAMBP CNTROB APMAP RSBN1 DYNC2I1 DPM1 FBXO41 RABIF TNPO1 SGMS1 ESRRA PLCB3 ESR2 WBP1 MT-CO1 ARHGAP18 PI4K2A HAUS4 UBL3 RILP GNPAT COQ3 MRPL46 BBS10 ZRANB3

Column: 41598_2020_59827_MOESM2_ESM.xlsx-Table_S32-Unnamed_1
Caption: Supplementary tables
Genes (59): STK33 NAA40 CNOT6 L1TD1 TOR1B ESRRA FAM185A GTPBP2 FKBP5 SPDYE3 PRMT2 LYG2 AP2B1 TNFAIP2 EFCAB7 IQCK STXBP4 ZFHX3 ELP2 PUM1 MYH3 PDS5A PARP8 GEMIN5 APOL3 FAM117B ZNF837 TCF7 HOOK3 JMJD6 TUBB2A STPG1 ANKS3 LRRC14 BPTF FZD3 HEATR5A CSF2RA ATF7 UBAC2 NFE2L3 INKA1 ZNF850 RHEBL1 INO80 NUDT19 CDIN1 PPM1D CLCN7 RPP21 FYB1 GPRASP1 RASGRF2 NOP2 GOLGA8B THAP8 BMERB1 GOLGA2 BCL6
